Paper: PMC8964368 (part 2 of 4)
Gene lists read by software from the paper's tables and supplementary files (Rummagene). Names were converted to human gene symbols, whatever the organism studied; row order is not kept.

Column: Data_Sheet_1.XLSX-Sheet_2-Unnamed_2
Caption: for cochlear transcriptomes across 27 samples from the above three types of SNHL models (**Supplementary Table 1**)  Click here for additional data file
Genes (1602): APBA2, ADGRL3, AHCYL1, CALM2, KBTBD3, ARMCX1, HEXIM1, ENTREP1, PURA, GNL1, BCL2L2, ONECUT2, CSMD1, CEP126, ADRA1D, CKB, NRXN3, SGSM3, SLITRK3, MAP3K10, SALL1, FBXW7, LYPD1, ARMH4, GREM2, DBN1, TMEM222, EDIL3, LANCL1, PHOSPHO2, OSGIN2, ASAP3, DNM1L, RTN4, SNX19, CIMIP2B, KCNN1, NHLRC1, ELAVL3, CIAPIN1, NR2F1, CDH4, SPIRE1, SCN2B, CNR1, SERPINI1, RASGEF1B, MYCBP2, ARHGAP24, SPAG1, NECAB1, TAFA5, CABLES1, METTL17, RXRA, SGSM2, PIANP, TMEM130, FRS3, SHISA4, PPIL6, SNAPC1, GRIK4, STK36, MCF2L, POU4F2, HCRTR2, LDLRAD3, HDGFL3, FBXO27, ABLIM3, CD164, PLA2G4E, PLPP7, PNMA2, SLC6A1, DPYSL5, ARHGDIG, SMO, ANKS6, VWA7, NPR3, SALL2, GRIA3, RITA1, SYNGR1, GPM6B, ABHD6, PCDHB11, CELF4, LIMK1, LRRC71, ALDH5A1, DENND5A, LYPD6, IQSEC3, PRPF40B, CPLX1, FASTKD1, GRM7, KCND3, CELSR2, KLHL26, GRIN2C, CCDC39, TAGLN3, RUFY2, MIGA1, PRUNE2, PTPRR, IL15RA, HYAL1, BHLHE22, OMG, AMIGO1, FBXO45, SEMA7A, TBC1D30, SCD5, KCTD8, FGFR4, FAM168A, RHBDL3, SEMA5B, LRFN2, YPEL1, KCNS1, TTC19, ZDHHC1, KCNS3, KCNC2, CDC50A, RAPGEFL1, FBLL1, NPDC1, EFS, GPR3, TXNDC16, USP20, PCDH19, PNKD, NR1D2, SPARCL1, DPF1, RIT2, RRM2B, TTL, EPB41L4A, BIVM, NSMF, LIN7B, ADPRHL1, COQ10A, PLLP, WASF3, PCDHB8, CDKN1C, MFN1, SLC6A15, SEMA6B, POU3F1, ARAF, MYPOP, HEBP2, TRPM3, HAPLN1, PHLPP1, TCEAL1, TTLL7, LIN28B, AZGP1, UQCC1, KLHDC8B, DUSP15, ELAVL4, DOK6, KLHL32, TMTC2, BMPR1A, CHD5, TMTC1, ACBD7, FCHSD1, MARCHF3, TTC39A, SLC13A4, VPS4A, SCRN1, ANKS1B, NUDT17, MAP6, PAQR4, ADIG, ZFYVE28, CACNA2D2, GTF3C3, CHST8, KLHDC8A, KHDRBS2, PNMA8B, GSS, DSEL, SORBS2, TRIM8, ARL8B, GFRA4, PLK5, APBB1, DOK7, VPS41, LMTK3, SV2A, PLEKHF1, OAZ3, GFAP, LIN7C, CNTF, NDUFAF4, CASKIN1, EIF5A2, SPOCK2, ELMOD3, NBEA, ASPHD2, KCNIP2, SCN1A, FGF9, SCG5, DEXI, PIN1, FSD1, HTR7, KCNJ12, KCNIP1, PCNX4, KCNJ9, PLEKHA5, FBXO25, GGT7, PCDHB3, MT-ATP6, LRRC14B, ZFP30, ADGRA3, DCTN1, CACNG7, OLIG1, NAT14, MAPK8IP1, GNG3, SYP, TFCP2L1, SRSF12, EML1, TSPYL5, GRB14, MEGF10, PRKG2, NPEPPS, RORB, PNPLA6, APBA1, ALPK2, ESRRA, MICU3, MAB21L1, GRAMD2A, HEY1, LRRTM1, RUBCN, L1CAM, SLC25A23, VIPAS39, PICK1, CBLN4, DIXDC1, CDH19, EFR3A, SERTM1, SEZ6, PRIMA1, STAU2, ACO2, GRID2IP, TRAPPC13, FGF12, AOX1, NAP1L3, DEGS1, SEC61A2, DNM1, HERPUD1, RAMP3, DYNLL2, MAP3K12, SLC29A2, TAC1, RGS8, SULT4A1, CRBN, GRIN2D, PPP2R2B, LRRN1, ARMCX2, LGI4, FAM43B, TTC9B, ISL2, TTLL1, SYTL2, NCDN, RPS6KL1, CUL7, EXTL2, KIFC2, MLC1, WDR54, LRRC4C, CHGB, SS18L1, CDKL2, MAST1, FAM110B, SNX24, RGS11, TMX2, GTPBP8, PGAP4, ZFP2, BNC2, DYNC2I2, CALY, SLC12A2, LRFN5, PLCXD2, ADAMTSL1, CDH18, ZFR2, PEX11A, SERP2, LURAP1L, MYH10, ADAMTS20, LPAR3, NDRG3, NSF, CHN1, RUNDC3B, SMPD1, HS3ST2, HS3ST3A1, PODXL2, AGBL4, GNPDA2, DNAJB14, NPRL2, RNF157, PAFAH1B1, ARMCX3, TRAM1L1, MAB21L2, JAG2, CORO2B, SMIM17, MAP7D2, GPR62, DTD2, FZD2, PFN2, RPP25, EPYC, TUSC2, CACNA1D, PHYHIP, SYT3, ARHGAP20, RIMS1, TBC1D16, CHRNB2, DUSP26, SNCB, GET1, NOG, PAK1, MAPK8IP2, DCUN1D4, CAMKK1, NTNG1, ZSWIM1, SRRM3, MAGI2, NAP1L2, TAF13, TMEM121, RAB23, ZMYND11, SLC16A9, NDN, PRPF19, IDH3A, OPCML, PITPNA, VSTM2L, ORMDL3, TPBGL, TFG, GRXCR2, LRRC55, DMGDH, DCBLD1, IGSF21, RBMS2, LRRTM3, AMN1, GRIA4, PLEKHD1, FAM184A, PCNP, TMEM252, APBB2, UBR3, ANKRD46, PIK3C3, MAGED1, SYT12, SOX11, APLN, GSPT2, SLC17A8, STX12, TMEM177, RALGPS1, SCN8A, TDRKH, CLGN, CAMK2N2, RASSF3, LGR5, SNX7, ACBD4, ASTN2, B4GAT1, HEPACAM, PYGO1, RUFY3, RSPO1, DACT1, SOX5, FLT3, MYORG, RNF43, RYK, AMER2, SLC1A6, DMAC2, USH1G, LRRC3B, IPO4, FAIM2, TMEM17, SEMA4G, ALG11, SMYD2, SUSD4, ELAVL2, DIRAS1, SHISA6, GABBR2, NAP1L5, UBQLN1, RAPGEF4, PCDHGA12, RTN4R, RNF103, MYO15A, LRRN3, SARM1, GABBR1, GNAS, SIX1, TM6SF2, SYNJ2, GDAP1, MYL6B, LRP11, FMN2, SNCG, FBXO40, GPR155, FAM131A, GDE1, DUSP29, UBE3C, CTNNA2, TRIM9, ENTREP2, KCNK1, A2ML1, EID2, OSBP2, ECE2, LRRN2, SLC26A7, CHST9, FXYD3, IRX2, KCND1, GPR85, MGAT3, ENTR1, CARD14, ERMN, FKBP14, IGIP, RNF112, FLCN, SNRPN, KCNA2, CLRN1, GABRG2, PEBP1, MAOA, TLCD5, RXRG, WASL, GATA3, PLEKHH3, CEND1, SHROOM1, FSCN2, RAB11FIP3, RELL2, CADM2, SUSD2, MFN2, SOX13, MAGEE2, SLC39A12, ZMYND10, SLC35F3, DDX25, KNCN, ETV1, ALG2, CYP4X1, COLQ, CAMK2G, PCP4, MT-ND2, TMEM145, CLMP, CLIP4, PHF24, OXR1, ASIC1, DIPK1B, POU4F3, RWDD2A, ST8SIA3, YAE1, ETNK1, SPATA7, ATP1A3, CACNG5, CARD10, UPK3BL1, NSG1, LONRF2, BMAL2, DLGAP1, DLGAP3, SLC30A9, CHPF, FBXO16, STXBP6, RAP1GAP, TMC7, GRIP2, GDPD1, DYNC1LI2, ASPNAT, PDZD7, SLC25A46, EEF1A2, MYRIP, FCRLB, SLC17A7, CLEC18A, CDS1, ESRRG, HCN2, CPNE6, LAMC1, BDH1, NCEH1, TMEM35A, TMEM200C, JKAMP, LGI2, DHTKD1, ZCCHC18, PITPNM3, PCNX2, PLCB1, SPOP, KIF5C, UTRN, PDLIM5, PLS3, CALB1, PURG, MYOM3, DZIP1, GNAL, ANO8, CLSTN3, KANTR, SLC41A1, ARMCX4, KIF5B, PCSK1N, PLEKHA3, POLDIP2, NFE2L1, RIMS4, TMEM184C, P4HA2, CACNG4, GOPC, CYGB, TMEM47, MTMR7, NACAD, EGLN2, UNC5C, RTN1, NXPE3, OGDHL, TMEM198, CUX2, GNB5, BRD3OS, PREX2, DPP6, CLRN2, B3GALT2, DDN, GRSF1, PINK1, MYO6, FRMD3, RARRES1, GPR137C, PRKAR1B, MIGA2, ADO, TNFAIP6, STK32C, FOXJ1, SCRT1, HCAR1, EPB41L3, RGMB, TMUB1, PMP22, RHBDL1, APC2, ANO4, RAC3, CYSTM1, NIM1K, ACSS2, SHISA8, RALYL, GPER1, ME3, TMEM151A, BSN, FLRT1, PAIP2B, FXYD7, MTMR6, NGFR, TRIM67, LRFN1, MT-ND1, UBQLN2, SPOCK1, MRLN, TDRD12, GPHN, RSAD1, DNAJC27, GRIK2, PREPL, ADGRB1, KCNK5, OSBPL6, PIP4P2, RAB9B, BBOF1, ARHGAP42, SYT1, BAG5, NUDT11, CAMTA1, MEOX2, BRMS1L, TRIM37, GNAI1, LEMD3, RCAN2, SOX12, KLHL22, NIPSNAP1, KCNB2, NOVA1, DYNC1I1, SHC4, CDK5R2, FAM216A, LRFN3, ZBTB8B, STMN2, CACNG8, ENDOG, DENND6B, CHRM3, CRHBP, ABCA2, ITGA8, PRELID3A, OPRL1, CNNM1, SEPTIN4, ZBTB4, BTBD3, TMEM196, ANKRD29, VIPR1, TRIM2, UHMK1, SLC38A1, BRINP1, SLITRK1, RAP1GDS1, TLCD1, CCDC74A, SMARCD3, RB1CC1, DPYSL4, TSPAN11, PAQR8, PHYHIPL, PAXBP1, SOX9, TDRP, PPP2R2C, ANKRD34C, BRINP2, ROM1, KRT10, PRPSAP1, CD164L2, BCAT1, SNAP47, KLHL3, LIMK2, CRTAC1, ME1, ACSL6, CRYBB1, CHIC1, ABR, TMEM231, TMPRSS5, INPP5F, WFDC1, KIFBP, TMEM204, ASPHD1, RADIL, GRM4, GPSM1, RGS17, DDHD2, PLEKHB2, FLVCR2, KCNJ11, OLFM2, UST, FZD9, CSRNP2, TYW3, OLFM3, NDRG4, SYNGR3, MTERF2, MORN4, MAPK10, NKIRAS1, SMIM13, GPR61, LRRC24, CREBL2, LYPD6B, FCSK, KIAA1217, RAB11FIP4, HEY2, MET, NAPB, LGR4, COL9A2, GHITM, PARP6, GDAP1L1, SLITRK5, CACNA1B, SMAD9, VAMP1, TUBG2, RIMKLB, LZTS3, RABGEF1, RNF208, CDH9, CRYM, PRKAR1A, NECAB3, FBXL16, NCAN, KCTD17, RPS6KA6, SNX25, KCNK3, CYP2S1, PLCG1, NRIP2, NDEL1, NEFM, RAVER2, POU4F1, MLLT11, MDGA2, SLC25A18, MPP3, FNDC5, MAGI1, KCNA6, TMEM170A, CACFD1, TOM1L2, TRPC1, CHRM5, TSPYL4, RRN3, IFITM10, PRRT1, LMTK1, PEX5L, DNLZ, TCEA2, MEST, ENOX1, FNDC4, FAM169A, CABP7, ICA1L, FGD5, AFAP1, LMO3, KCNQ5, LRRC49, SLC49A4, PKP4, ACAT2, KIF3A, ZC2HC1A, LRTM2, SDR39U1, UBA3, SGPP2, VSNL1, CRHR1, TMEM65, MT3, MOSMO, AKTIP, SYNM, IFFO1, SLC35F1, GALNT13, BBOX1, KIF26B, NRSN1, FGF10, HSPA12A, VWA5B2, ANKDD1B, ARPC1A, STRIP2, CFAP100, UNC5A, STK32A, PACSIN1, FHOD3, CERK, SLC16A8, RNF13, CCDC92, PDGFA, SLC25A33, CEP120, PACS2, COPRS, SOCS6, PANX2, USP48, ANK3, GRIP1, FEZ1, NALF1, DOCK3, FICD, RASGRF1, TMEM132C, CTIF, FNDC10, DENND2B, KIF21A, RPH3A, LRP3, CPT1B, FJX1, ST8SIA5, BCAS1, PPM1K, NPC1, RETREG1, GPRASP1, SPIN1, NALCN, FGF11, OTUD1, KLHL8, GRIA2, THNSL1, SNX21, GPR45, DOCK6, NRTN, DDAH1, CALHM5, HRH3, PLEKHA4, PCDH7, PDP1, GPR22, DZANK1, FBXO8, MMD2, CSDE1, ANKRD55, ATP1A1, CAPRIN2, DNM3, RASL10B, IQCB1, PTPRN2, CHRNA6, FBXO41, IRX5, PLOD1, CTNND2, ANKRD34A, LSAMP, RGMA, BCHE, AGBL3, NECAP1, HS3ST3B1, PJA2, MECOM, DRC2, TTC7B, PCBD1, CDH8, CERS1, SLITRK2, MMGT1, CAVIN1, SLC25A48, RAB3A, ENDOD1, B3GAT1, NRXN2, FAM221A, TRNP1, RHOBTB2, UBE2W, CLIC6, STRA6, PPME1, NECTIN3, PRX, KLHL29, AJAP1, AMPH, RILPL1, ACTR3B, PHYH, SYT2, PCDH17, ZDHHC2, AFAP1L1, NEFH, TENM2, NANOS1, LHFPL3, PCDHA2, MKRN2OS, ALDH1A3, CLVS1, POPDC3, CCDC85A, RTN4RL2, CLCN2, LEMD1, PCDHB12, ADAMTSL5, RABEP1, PITPNC1, PPFIBP2, YWHAG, LPAR4, YWHAE, FLYWCH1, KCNJ3, GRIN1, SLC1A2, MFSD2A, TMEM151B, CXXC4, SOBP, RANBP6, CADPS, TENM3, DOK4, RTL8C, EMC7, NRN1, ARHGAP44, GOT1, GJC3, ARMH1, BAALC, KCNAB2, PSD3, HECW2, ARHGEF9, RAB2B, MPZ, PLEKHG5, FAM131B, FAM124A, VAMP2, HS3ST1, NR1D1, MAGEE1, FPGT, KRT222, UBL3, ANKRD12, CAV1, TRIM62, NCS1, MEPCE, CALB2, TNNC1, DSTYK, DLAT, ISL1, NCMAP, DFFA, CDK14, TRO, SCAMP5, GALNT14, TMEM266, NICN1, EBF1, MANEAL, FBXO44, KANK4, NTN5, DNER, INSYN1, EPHX4, USP2, PCSK2, TPPP, PCDHAC2, KCNC1, TSHZ2, NFIX, BAG4, APH1B, CLK3, STAC2, PLP1, CNTN3, KLC2, DNAJC12, NEFL, PTPDC1, TMEM25, PKD1, LGI3, ENO2, MAIP1, SNPH, ASPH, TCEAL6, ELOVL5, A2M, PELI3, WRNIP1, GALNT9, EIF4A2, GPR173, SHD, MAL, ATXN2, ENSA, PRKCZ, CEACAM16, ARRDC2, UBE3A, MATR3, CPNE9, PPP1R14C, IQANK1, KCNK9, BTBD6, PLAAT1, LMBR1, TMPRSS7, ISLR2, DOCK7, TSPAN17, RIPPLY2, TRHDE, GALT, DRC8, ADGRB3, SLC6A11, ATP6V1B2, NCKIPSD, MYO16, KLC1, AP3S2, PRR15, BTBD1, CACNB4, NUDT10, HCN4, STXBP1, GALNT11, RABL6, GNG13, ABCB9, APPL2, RCN2, AP3B2, SNAP91, LHFPL4, TRIM32, ELMOD1, SDHAF3, NEO1, PRKACA, TRIM23, ELOVL4, NACC2, TBC1D17, RUSC1, TBC1D12, UBE4B, CCBE1, KCNIP3, TWIST1, FRMPD1, CCDC157, GRM8, ATL1, RRAGB, MDGA1, KBTBD2, CACNG2, NKRF, FRY, TYMP, ALDOC, FAM81A, BMP4, WDFY1, SGSM1, C1QTNF7, SLC19A3, MAPT, TUBB4A, TUB, CCDC184, CAMK2B, OSBPL1A, SH3GL2, MYH7B, YES1, CTSF, PERP, PLCL1, GPR37L1, BOD1, STX1B, SYT11, LRRC75B, CIART, FAM13C, MAPRE3, CD46, NRG3, TOMM20, CLEC2L, CDH2, ABLIM2, ANKRD34B, TSPAN7, KCNIP4, PJA1, LYNX1, VCPKMT, BRSK1, RHOBTB3, RIC8B, PDK2, SPOCK3, TMEM59L, ADRB1, IRX1, DST, RESP18, ABCC8, NRG1, AMT, MGAT4C, LGI1, GPRASP2, GFPT2, MT-ND6, BEND6, CACNB3, BRDT, HAPLN4, TMEFF1, FAM135A, PCBP4, KNDC1, RNF227, TLCD3B, FIGNL2, WDR7, THEM6, HSBP1L1, ATCAY, SLCO5A1, B3GALT5, ATAD1, ID3, AMIGO3, NAE1, CNTNAP2, ENPP5, HTR3A, ACSBG1, MXRA8, ZFTRAF1, RBMS3, ADAM12, GLS2, LARGE1, SCUBE1, FOXD3, PCDH10, LRRC73, TMEM106B, ARMC2, ATP6V1G2, FAM20B, MCHR1, TTC17, SLC24A2, TVP23A, HAPLN2, AKAP6, TMEM108, ATP1B1, ZMAT4, EIF4G3, ATP6V0E2, CHRNB3, CPNE4, P4HTM, RAB11FIP5, FA2H, ENAH, BEAN1, PER2, NDFIP1, SCOC, NRSN2, CHMP2B, JAKMIP3, PTPN5, MAPK4, MRO, SLC35G2, GPR137, PRKCE, NMNAT2, MOG, CALD1, RND2, PCDH9, NEBL, GPR75, DTNA, ERICH3, ANKRD24, PRNP, PPFIA3, TLL1, SLC2A10, DYNLT3, PCDHB14, NPR2, HDAC11, TRIB2, CBX6, RAB3C, CDKN1B, KLHDC3, RNFT2, DGKE, TEF, PSMC5, PCOLCE2, SLC9A5, EGFL6, GJD2, ITGA10, WASF1, BNIP3, SCN4B, IDS, DHX30, DMXL2, HIGD1B, MCTS2, INSYN2B, TMEM169, NFIB, IGFBP6, GNG7, SALL3, SV2B, SCRT2, ABHD8, NAPG, LRRC4, SPRED1, PRKAA1, PJVK, NPPC, KIFAP3, PCMT1, RPRD1A, GPR156, FAM8A1, LAPTM4B, NTRK2, KIDINS220, SSC5D, RIMS2, TMEM150C, HPDL, FAAH, SPTBN4, KCNAB3, GPR135, CABP1, ADGRB2, AFF3, INA, CITED2, KCNH7, WNK2, RFK, TMEM240, SNTG1, AK1, SNTG2, FRMD5, MAFA, HSP90AA1, RAB6A, HSDL2, SERINC1, CHRNA10, SLC35E3, RUNDC1, PRKAA2, CNP, WHRN, VWA1, RAB3B, ARL14EP, CHRD, PDHX, SLC25A25, RASSF8, APLP1, CDK5R1, PPM1J, JPH4, SRCIN1, ZC3H12B, CSMD2, TMC1, MTX3, VSTM2A, BBS4, ATPAF1, CACNA2D3, CDKL3, CELSR3, SPSB4, SAPCD1, SLC1A1, STIM2, PGBD5, RAB3IP, TH, CLASP2, EFNB3, AOPEP, FBXO21, PRRT3, FAM163B, TCEAL5, KCNT1, ZFPM2, ZCCHC3, ABHD3, NDST4, BBS1, SCAMP1, SCG3, FGF18, SYT7, CALR3, ABAT, CRIM1, REPS2, PLA2G6, RAB6B, ANKRD13D, PORCN, PGRMC2, SNAP25, SLC17A6, EDNRB, SCN3B, SH3BGR, SH3BGRL2, CATSPER2, MAP2K4, NCALD, PLD5, RIMKLA, MLF2, ZFHX3, PDZD4, HMGCS2, KIF5A, NXT2, SH3BP5L, NPTX2, CAV2, OLFM1, ACOT7, CHGA, LRRC4B, LPIN1, ACBD5, DNAJC6, SVOP, ASTN1, GPT2, CHST2, TAFA2, ANK2, MBP, ARHGEF4, CREG2, EXTL1, MAP1B, CORIN, THSD7B, THRA, RBFOX3, CLCN4, LINGO1, SEZ6L2, VMA21, VAT1L, TMEM74B, NLGN3, TMEM63B, KCNQ4, MPHOSPH8, DPYSL2, RGS7BP, LYSMD2, KCNC3, CDH24, TFB2M, CCDC85B, SYBU, LRRC8D, LZTS1, ANO3, NDFIP2, CAPN2, CRIP2, MAP9, SYT13, PARM1, SGPP1, REEP1, SLC44A1, BCAN, SCG2, ACTL6B, HOMER2, PPP1R1C, MOK, BRSK2, TOGARAM1, RAB39B, ANKRD45, CFAP184, CPEB2, CIMIP4, GAL3ST3, SLC38A2, RHOT1, HABP4, DOCK9, RIMS3, GOLM2, PARD6A, PIRT, TMEM229A, LIX1L, ZSWIM8, KCNA5, KCTD4, TCERG1L, RABGAP1, WDR17, MEGF8, SNN, GKAP1, MYH14, MOBP, BEND4, CIPC, HSF4, INSIG1, BBS7, WIPF3, CCDC85C, CNTNAP1, KLHL7, TMEM74, CIDEC, AMIGO2, DNAJC18, PIK3R3, PDHA1, KCNH2

Column: Data_Sheet_1.XLSX-Sheet_2-Unnamed_3
Caption: for cochlear transcriptomes across 27 samples from the above three types of SNHL models (**Supplementary Table 1**)  Click here for additional data file
Genes (276): LSM3, GTPBP1, PIGQ, ZNF414, ITPRIPL2, GNPAT, CLEC4E, NSMCE2, INTS6L, HPCAL1, GTF2IRD2, JAK3, APOC2, ITPRIP, KLHL2, STON2, ADSS1, F13A1, DIAPH1, MAFG, MAN2B1, NCLN, LRRC59, IL17RA, TIAL1, TINF2, CDK2AP2, CCN5, RBM39, NUCB1, UBALD2, RCCD1, PABPC1L, MMP8, RAC1, PIK3R5, DGAT2, PBX2, IFNGR1, TM4SF19, ADCY3, PARP8, MTMR12, PGM2, NAA40, RPS27A, IZUMO1R, PLEKHO2, MGST1, TXNDC11, JAML, GPR137B, SINHCAF, BCL10, RBM3, ACP5, REEP4, PLAUR, CR1L, NUDCD2, EIF4ENIF1, PTPN1, GLB1, CLN8, PLEKHM1, HPS1, MMP19, LASP1, MSN, ARSB, APAF1, NOP9, PINX1, OSTM1, RILPL2, TRIM11, GNGT2, RASSF2, ASPRV1, DTX4, SFPQ, ABCA7, MYH9, MYD88, TREM1, B4GALT1, MMP9, HP, SLC35D2, ISG20L2, KHSRP, DDX39B, CRTAM, TYSND1, CNPPD1, IKBKB, RPL7L1, OCSTAMP, FHIP1B, FBXL8, RNPEP, CD300LF, EBNA1BP2, SIGLEC15, GSR, SDC1, STXBP2, GPR68, PRSS16, GRN, PRKCD, TXNDC5, GYG1, UBE2I, ZBTB25, ACER3, ARHGAP27, ZFP36L2, TFAP4, CCNO, AP1M1, SNX10, BIN3, MCMBP, TBP, SLC16A6, ANAPC15, ATP6V0D2, CCRL2, N4BP2L1, SLC35C1, GALNT6, KLF2, PRR5L, SLC37A2, SH3BP2, TARM1, PANK2, KCNK12, MLEC, TENT2, SRI, CTSK, CCNL1, CEP44, TRABD, RASL11A, TPM3, CD33, SLC66A3, ENTPD7, DAZAP1, LSM5, BHLHA15, RGCC, PIM1, TNFRSF4, LSM12, MST1R, LIPG, MCTP2, C5AR2, FRRS1, LRCH4, PLPP5, VIM, TUBGCP3, SURF4, NAF1, CTSZ, KTI12, XDH, DUS1L, MED8, TPCN2, SETDB2, ADAM8, DCSTAMP, ITGAM, LEPR, DGAT1, SART3, CFP, FOLR2, RPF1, GLTP, CRLF2, RDH12, ANXA3, RALB, MMD, CCZ1, RGL2, ITSN2, PDE1B, MOCOS, TNFRSF11A, CLEC4D, FASTKD4, CLEC6A, MDFIC, CXCR2, LRG1, IL1RN, IL1B, HAUS5, SLC9B2, PRKCH, NLRX1, GGT1, TLR6, CCDC14, C5AR1, LPXN, SEC61A1, LARP1, SH3TC1, GRK3, CLN6, MPHOSPH10, CTSA, XPC, LRRC25, EMG1, NIPSNAP3B, TGM1, DPY19L1, PI15, GGT5, FAM110A, BCL2L15, HOXB4, CD93, SLC25A43, SLC8B1, USB1, MCL1, GOSR2, OSCAR, DDIAS, ABHD5, RAVER1, DHRS9, RNF144A, IL1R2, OLFML2B, BST1, DAZAP2, NFATC1, SCARF1, CSF2RB, PITPNM1, HNRNPM, GUSB, SUB1, CORO1C, ZC3H7A, GTSE1, IFI30, SLC75A1, GDPD2, ESYT1, ST8SIA6, MAPKAPK2, TMEM91, INTS14, CNTRL, SRRT, CCR1, PCNT, IPMK, STEAP4, PREB, PTGER4, TNFRSF9, SERINC3

Column: Data_Sheet_1.XLSX-Sheet_2-Unnamed_4
Caption: for cochlear transcriptomes across 27 samples from the above three types of SNHL models (**Supplementary Table 1**)  Click here for additional data file
Genes (155): CCER2, LIPT1, RDH5, NMT1, ZFPL1, MCRIP1, DXO, WFDC2, PARVA, TRAPPC4, AQP11, BOK, PTTG1, LAMP1, PRKCSH, GGA1, NABP2, TMUB2, NSRP1, DHRS3, CIAO2B, EHMT2, GINM1, PRR3, TOMM6, CBR3, BCDIN3D, CTSD, TRNAU1AP, FANCE, SUGP1, MRPS34, WDR83OS, DCAF11, DMAP1, IHH, SPSB2, PSMD7, RAB4B, TBCA, DCTN2, WASHC3, VPS52, POU2AF3, GTPBP6, ACRBP, C2, STX5, PSMC4, HMOX2, CIAO3, RHOC, CLCNKA, NSFL1C, ASPSCR1, FKBPL, PRR15L, MYDGF, CBLN1, HYPK, METAP1D, EPN1, YJU2, COX19, MCRS1, SRA1, KAT14, ERAL1, OST4, STAP2, CRADD, COQ8B, ATP6V1F, ABHD11, CCDC57, RTCB, TMEM176B, HDDC2, HSD17B10, CLPP, DPM2, CALML4, TRMT1, MRGBP, MRPL10, RAB1B, BCAM, USP5, RIPPLY3, ITPA, CPSF1, FAAP20, MRPL43, SEC24D, SLC39A7, COL16A1, FBXO6, GHDC, SBF1, PUF60, UBXN11, ADRM1, UBL5, GPX4, SLC48A1, REC8, MAN2C1, AP1S1, TMEM176A, RRAS, COPE, PSMC1, RRP1, KDELR1, PSMD4, RPH3AL, NOP53, SGTA, FAM131C, TMEM259, NUDT18, EGFL7, APOE, UBE2M, SAP25, VPS53, ARMC5, OS9, POLR2F, TPRG1L, GPC4, MRPL38, TSSC4, HMG20B, TARBP2, MFGE8, CCDC60, SSBP4, KNOP1, WDR24, STK33, COMMD4, CHURC1, P2RX5, HAX1, FKBP8, NOSIP, FYRD1, AKT1S1, XPO6, GRPEL1, NEK8, TGFBR3L, PHF1, PRADC1

Column: Data_Sheet_1.XLSX-Sheet_2-Unnamed_5
Caption: for cochlear transcriptomes across 27 samples from the above three types of SNHL models (**Supplementary Table 1**)  Click here for additional data file
Genes (824): LOX, CXADR, UBTD2, ADCYAP1R1, ACKR5, CH25H, MAST4, CADM4, SPRY2, CLCN5, DPH3, DNPEP, SHANK2, CWC25, FBRS, CST6, TNRC6B, MYOF, YRDC, PDE4B, AGFG1, SIPA1L2, RAD54L2, SOX4, BRIX1, CHPF2, MYO5B, CRLF1, LRRC8E, PLEKHO1, KRT19, PRKD3, TSC22D2, PTPRA, RASSF1, KDM5B, CDH1, WNT7A, DUSP5, NR4A3, SLC38A4, ACE2, USP36, LRRC8B, DCAF1, COL28A1, POF1B, LRP5, AMOTL1, CPNE8, LOXL4, PARD6B, OSMR, CCDC190, CALU, UBE2Z, TRPM7, WHAMM, AXIN1, GAREM1, UBE2N, PTP4A1, KANK1, GTF3C4, NOCT, SMCR8, IGF2BP2, LPIN3, CNIH4, PRPF8, ATPAF2, CLEC16A, TMTC3, LAMC3, TUT4, ZZZ3, STEAP1, CDCP1, CPSF6, SLC9A4, SDK2, NUMB, TM9SF4, CSDC2, ECSCR, DSG2, REEP3, ACTN4, SRGAP2, CNN1, CYTH1, DLG1, ZBTB49, S1PR2, WFDC3, PRRC2C, SRC, NR2C2, WFS1, RNFT1, FGD6, LGR6, RIC8A, CTPS2, UPRT, CLCF1, KMT2A, GFM1, CDK13, PPP1R13L, SBF2, ZNF496, ATP8B1, ZMIZ2, SERTAD2, ARHGEF26, PPARD, MISP, TESK1, ULK2, WDR47, SVEP1, ARFGEF1, THBS4, PHF21A, PTPN11, TGIF1, NR6A1, POGZ, REXO1, DESI2, PTX3, ZNF394, ST14, UBC, LTBR, SPATA2, ST6GAL1, SH2D4B, EFNA3, TAGAP, LRRC75A, UBE2V2, BEND5, CREM, ANO6, FOSB, KDM6B, PSMD8, EIF4G1, CYRIA, RRAS2, ATG4B, SLC25A44, TCF12, REV1, ZNRF3, GPRC5A, N4BP2L2, TCF20, CREBBP, ACLY, GFOD2, MAP3K7, CLDN23, KIF26A, RELA, S100A16, SAP130, LETM1, KDM6A, KCMF1, SFN, DDIT3, SH3PXD2A, PIAS1, TIPRL, SIPA1L3, CAPNS1, DDB1, IGF2BP3, STAM2, SERTAD1, VSIG4, EMP1, BLTP3A, RASSF7, LAMC2, HINFP, MAFF, ZNF106, MEX3D, EFNA1, MUC1, ZSWIM4, MARVELD2, DIDO1, BAMBI, CARD6, BRWD1, RAPH1, TNK1, UBN1, ADGRL2, ATP6V0A2, VEGFA, ACOX2, MAMDC4, CHD6, WWTR1, FOSL1, IL1R1, CGNL1, RGS20, KBTBD4, ZBTB21, GATA2, AP2B1, MARVELD3, MYO18A, NUAK1, TET3, ANKRD17, FERMT2, CLU, ELF3, ZFP90, PAPOLG, GRPEL2, ATP9B, ANKHD1, ITGA11, DSP, ZFX, COBLL1, RNF141, PTPN23, C2CD2, GLIS3, PDGFRA, HDAC5, NAV1, EMSY, ENG, DTX2, TMEM214, ZNF148, SLC6A6, NACC1, SETX, ITGA3, GAD1, CLDND1, FYCO1, SMURF1, TRAF3IP2, OTOL1, EGFR, GALNT3, SERPINE1, TRIM56, MTA1, B4GALNT3, PTPRG, ALDH1L2, HTT, SPEN, HBEGF, MPZL3, BTBD7, TLK2, SLCO2A1, RND3, BCAR3, SDC4, IKZF5, ABTB2, MMRN2, CHST1, SLC34A2, CLDN7, SUN1, FGD1, SKIL, CRKL, PLXNA2, GDF15, MYO9A, GPIHBP1, NABP1, FAT1, PTK7, XRN1, VASN, KRIT1, HGS, MTCL2, PLAGL1, CPM, ACVR1, SUFU, MUL1, HSPA1A, DCHS1, UBR4, AP3D1, PACSIN2, GOLGA4, SGK1, CITED1, PTPRQ, TAF8, MYO1E, CAND1, CDK18, HAUS2, PBRM1, RAB11B, EPG5, EVA1A, MED10, NNMT, PHF20, VAT1, ARF4, CNKSR1, PPL, ATG16L1, ZFP1, CD9, PSMC3, SHROOM4, NCOA3, PI4KB, PTP4A2, MED15, BCAR1, CUL3, HIF1AN, LY6G6C, SETD5, NFKB2, NAGA, SOD2, COL4A1, POLR3D, WDR45B, CTTNBP2NL, LYPD3, DAPK1, F2RL1, ITPK1, EPS8, PODXL, PALM2AKAP2, PTPRS, PRSS22, QRICH1, OCLN, SERINC2, IFNAR1, ZDHHC5, ETS2, HAMP, TFIP11, SLC39A6, LMNA, S100A14, ZPR1, PARD3, LRRC41, LDB2, FAM180A, SMURF2, KLRG2, PTPRB, ING2, PRPF6, FCHO2, NAA25, GOLGA3, GK5, SNRK, CHAC1, DMXL1, AHNAK, CCDC120, SPECC1L, PLEKHG2, KLF12, TRIB1, VTA1, TMEM171, SIKE1, RGL1, CRB3, HPCAL4, THBS2, TNFRSF11B, NID1, PUM1, PTRH1, KLF13, CHST11, FRK, LIF, RNF2, ACACA, MAL2, MKRN2, FLRT2, TINAGL1, EGR1, PCDHGA1, NKTR, PDZD2, USP27X, OSGIN1, NEDD4L, CFH, DHX33, SHROOM3, PSD, TMBIM1, NAB2, SAMD4A, PRRG4, ARTN, ATP13A1, TLE3, PPA1, LMTK2, PPP2R2A, PEG10, BAG2, TJP2, TNN, MAML3, RNH1, LRCH1, CCDC6, NRIP1, LSM1, HSPA1B, IRS1, USP6NL, ITPKC, SMARCA4, CD163, UFM1, PLEKHH2, BICDL2, COL18A1, RAPGEF5, TSPAN8, TRIP11, HSPA2, EDEM3, HS6ST1, PHLDA1, ARNT, MYO10, METTL13, FLNB, HMX3, TTC24, TEAD4, LSR, USP43, MGA, PCDHGA5, JMJD1C, IER5L, CCN1, SH3BP4, GALNT7, HIVEP2, ZFAND3, PTGES, BAIAP2L1, ATF5, ADNP, CLDN9, PCDH1, RIN1, VRK3, SLC7A1, USF3, RIPK2, NGF, CWF19L1, STC2, AKAP8, SMIM7, KAT6A, KIF13A, CILK1, KIF2A, TM4SF1, SEMA6A, F3, HMGXB3, SPHK1, CTNNAL1, CEP85, ROR2, FBRSL1, IGF2R, IRF6, TRAPPC10, MAP4K3, PLAT, MAST2, RDH13, EIF3C, ARHGAP28, IER3, NT5C1A, DENND4C, USO1, TGM2, PKP3, DYRK2, VDR, ABCA1, MED13, NHERF1, GADD45B, QTRT2, JUN, MKNK2, DUSP14, RGS16, STAU1, PLET1, CSRNP1, CHD8, USP28, MARK2, AQP3, SIK2, PTGS2, TNRC6C, WSB2, ARV1, WIPI2, TACSTD2, F11R, ADGRF5, SACK1G, PPRC1, FOXP4, RAPGEF1, ILRUN, PTPN4, AMFR, TUNAR, SH3PXD2B, HBP1, SDC3, C1QTNF1, DEPP1, GON4L, GNRH1, TLE1, TMCC3, SFSWAP, NXPH3, MALSU1, CLDN3, TMPRSS3, CCDC71, SLC35F5, SPINT1, CLDN4, TFE3, ANKRD52, PRAG1, DNAAF5, FNTB, TAF1, PHACTR4, USPL1, ASH1L, LGMN, EXPH5, POLR3A, SMAD3, TMEM51, TMEM125, SCNN1G, HECTD2, ESAM, WNT7B, TRIP6, LCOR, ARPP19, FOXK1, BSPRY, AMMECR1L, SLC6A14, STIMATE, FLNC, ALOXE3, CXCL1, EPCAM, TSPAN5, NUP98, CAMK2D, COL4A2, CFI, STYX, CEP41, NID2, BPTF, OTUD4, ROR1, BRD2, FUBP1, PDPN, RBP7, MNT, PDK4, EFNA5, NR4A2, ERF, VWA5A, KRT18, SETBP1, BRD4, POU2F1, SLC7A11, EWSR1, FAM193A, TENT5B, UNC45A, HIP1R, PARP3, GEM, BAZ2B, PLEC, ANKFN1, NPAT, ATP2B1, HIVEP1, RNF24, SLC35F6, PVR, SNX9, PRSS8, STK40, BICRA, SPRR1A, ATP13A4, SRGAP1, CASK, PEAK1, TRIM33, GLCE, ATF3, KMT2E, MEF2D, BEND3, CISH, UBE2J2, ARL4C, PSME4, ENPP1, SCAF8, KDM2A, YARS1, CBX4, ATG2A, PCBP2, C2CD4B, TIMP1, ITPRID2, NFX1, CLDN6, PRDM10, FAF2, KIRREL1, DEDD, PLEKHG3, SUCO, CHRNA1, DGKI, ANGPT2, SBNO1, CTNNA1, ARHGEF18, PHYKPL, FNDC3B, SGMS1, HIPK2, SNRNP200, SRCAP, PLXDC2, GPR146, DLGAP4, NRDC, MYO1C, DDX19A, TOM1, SPATA13, LONP1, CNKSR3, RBM22, SYNE2, WWC1, SEC24B, KRT8, UNKL, DCHS2, TSG101, HMX2, HDLBP, RHPN2, FAM78B, MORC4, ERRFI1, TTLL4, SLC39A2, TAX1BP3, ZFP57, CARM1, SEMA6D, SF1, HR, PPP2R2D, ILF3, FEM1B, PRDM4, UBR2, NR4A1, ARC, RERG, CLIC4, COL4A6, AGAP1, SAP30BP, INSIG2, ZDBF2, FAM168B, DUSP1, LAD1, SH3RF2, EHD2, NECTIN2, NOTCH1, PHF3, ZDHHC23, DDR1, DDX23, ELL, NCKAP5L, PMEPA1, SHB, IKZF2, ARID5B, BICC1, PAPSS2, COL12A1, COBL, TTPAL, NCOA2, DMP1, ARHGAP8, FAT4, EPHA2, TNS3, MT-ND4L, ZFAND2A, TENM4, TNFRSF12A, FNBP1L, GCNT4, FREM1, CTDSPL2, ABCF2, RFX3, ANXA7, VPS37C, ANKRD2, PCDHGC5, DNAJC13, RPTOR, ITPKB, ABHD2, LAMA4, WDR48, CCNK, TNRC18, CRTC3, WIPI1, AHR, NFKBIA, LRCH3, CIDEA, SRXN1, CYB5R3, MACC1, ARID1B, IL6ST, RIOK2, DDA1, RPS6KA4, MEDAG, SDR16C5, BHLHE40, CHRNB1, ATP7A, ARID1A, PDPK1, SHPRH, NAPA, PDGFRB, CEMIP, CEMIP2, PTPRK, COQ10B, FOS, XPOT, LRRC10B

Column: Data_Sheet_1.XLSX-Sheet_2-Unnamed_6
Caption: for cochlear transcriptomes across 27 samples from the above three types of SNHL models (**Supplementary Table 1**)  Click here for additional data file
Genes (340): PEX13, HDAC8, P2RX6, TMEM135, FBXL17, XKR6, KL, SNX16, TIMM9, NDUFAB1, CGRRF1, NDUFA5, PRKAG2, PAXX, RNF11, ENTREP3, TM2D1, KCNMB2, CDADC1, POU3F2, PTOV1, PPA2, FBXO22, CPA6, SELENOK, FBXL15, OTOS, SLC38A3, TRPM1, SCHIP1, FBXO2, UBE2Q2, MAP2K6, TMEM233, SPTSSB, TCEAL9, GULP1, PALM3, LYRM1, SMCO3, CHRNA4, STMN3, NDUFA9, UBE2E1, RNF152, SS18, KCNK2, NR3C2, TESC, DCUN1D2, MFF, S100A1, LYSMD1, PDE1C, NUDCD3, NDUFAF5, SMIM26, LCE6A, TMEM64, OCIAD1, LRRC1, DNASE1, CRIPT, POLR3H, COX16, PTDSS1, SLC25A12, NBDY, EME2, KAZALD1, DENND10, FBXL22, TECR, EMC4, PPP1R3C, GPR180, KLHDC9, OTOP1, POLN, TMEM200B, CNIH1, VAMP4, SLC9D1, VDAC1, ABHD10, HCFC1R1, THEM4, MYADML2, DIPK2A, PFKM, PCDHA4, PAM16, TWNK, AIFM3, EGLN1, ABHD12, LRRTM4, GHR, HAGHL, IDH3B, LYRM9, CALM3, CYP39A1, ZC4H2, MYCBP, CAMLG, RFTN2, SS18L2, GPM6A, HSD17B12, RNF187, SLC9A6, KLHL14, PLAAT3, EMC9, FXYD1, NTSR2, SOX21, HACL2, PGK1, PRKACB, AHI1, REX1BD, NGRN, TSPAN3, FCHSD2, GARIN5A, ZBED5, ADK, LENG9, ITFG1, PDHB, PHTF1, ARNT2, LAPTM4A, MTFP1, GLMP, JAM3, DKK2, CCK, IL34, SLC8A3, ASPA, EPM2A, PRAF2, FAM234B, PPP1R3E, LDHB, FBXO3, SLC25A15, HACL1, SPATA1, SLC4A10, SLC5A6, ATP5PF, PTPMT1, SDHA, LYPLAL1, R3HDM2, TTC33, IGFBP2, GSTA2, GAL3ST1, ATP5MK, CLDN19, HMGCLL1, SLC25A17, MPC2, PTGDS, GSTA4, KCNN2, SLC16A13, OTUD6B, APTX, LRRC26, LRRC52, PAIP2, FNTA, CHP2, DNAJC5B, NR2F6, FAM178B, BPIFB1, CEP112, AUH, POMC, COMMD9, HIGD1A, VWA8, PRL, CCS, GPR88, FKRP, GUK1, ARL3, YWHAQ, ITGB1BP1, CHCHD10, CERS5, CLEC3A, GPX6, MEGF9, TNFRSF21, KLHDC2, ZNHIT6, NPTN, SFXN5, CHMP3, GSC, BPNT1, SMS, SIRAL1, ODR4, NDUFS1, NDUFAF6, EDN3, FKBP3, YWHAH, NDUFS5, DDC, RASL12, SUCLA2, GAS2, DLK1, TXNDC15, APLP2, ATP5F1B, AK3, MROH1, TPGS2, UCMA, FXYD6, NTM, FCGBP, ST3GAL3, TRMT61B, PI4KA, TMEM223, MIEF2, COX4I2, HPS5, MSANTD4, MACROD2, NTRK3, MT-ND4, TCEAL8, QRSL1, NELL2, GLRB, MOB4, WEE1, C12orf57, LPCAT4, FRYL, RASGEF1C, CRABP1, HEXIM2, KRT4, TMLHE, BEX2, PHAX, FKBP1B, WTIP, VAPB, QPCT, TNFRSF25, REEP5, PRCD, SCAPER, NDUFA11, APOO, PIGG, PAIP1, CARNS1, SLC9A2, DPT, HACD3, FAM184B, NREP, POLB, NCCRP1, ADCK1, OGN, PACRG, PDXP, STK39, TTC1, NDP, PRKN, NDUFB5, HNRNPH3, PCMTD1, DEAF1, SNX14, TCEAL3, SLC12A5, TIGAR, DACT3, SMIM10L1, PFN4, CCDC126, SMIM18, NKAIN4, PTN, RTN3, PVALB, HTRA1, GPRASP3, CYTL1, RAB9A, SLC26A4, YBX2, WWOX, PCYOX1, ACSL3, UQCRC2, ACYP2, HMGN1, EMC3, GSTM5, LRRK1, CCDC13, UBFD1, SLC25A14, THY1, MIB1, CIB2, EFCAB10, ATP6V1H, AHCYL2, MATN1, SIRT3, RBP1, TMEM255A, SH3GL3, PEX14, KRT14, SCCPDH, NTAN1, SLC16A11

Column: Data_Sheet_1.XLSX-Sheet_2-Unnamed_7
Caption: for cochlear transcriptomes across 27 samples from the above three types of SNHL models (**Supplementary Table 1**)  Click here for additional data file
Genes (247): TRARG1, DDX41, SFRP4, GDF9, HTRA3, TPMT, TOMT, ASNS, CDK5RAP1, CWC27, SNX6, ABCG4, DNAJA2, AFTPH, TGM4, ALG13, SWT1, DNAJC21, SRSF5, PIGM, DDX50, SF3A2, NFE2L2, PALM2AKAP2, DPP10, LMAN1, FST, COX10, BCL7A, BORCS8, CUEDC2, CACNA1H, EIF5B, ARMH3, SAFB2, GFUS, DOHH, PEX1, COPS5, FGGY, PEX11G, FOXN3, CNTD1, HSP90AB1, WFDC12, COL7A1, CALCR, PHLDA2, RC3H2, ZDHHC16, MRM1, SMPDL3B, RABEPK, RAB10, NEK7, ENO1, NOXRED1, EPS8L1, ZFYVE19, SFTPD, PABIR1, CYB5R1, ADAMTS5, MSANTD1, USP46, CCNJL, PARN, ADAT3, AVIL, EFCAB9, NUDT14, PMPCB, RASAL1, MED17, RCC1L, MORN1, AMD1, RAB21, SCO1, GPATCH11, NUDT6, CCNY, TRPC3, DDX59, DCAF4, FGF13, UBIAD1, POLR2H, AKAP7, IQCK, UAP1L1, PHTF2, FMNL2, FUT8, P2RX3, DEPDC5, SCN9A, MEN1, MEA1, GPN1, VPS26C, USF1, PRPH, IQGAP2, RFLNB, MESD, KRTCAP3, FAM117B, PIGX, CCDC68, SLC27A4, KCNQ1, PCP2, NRG2, ADCY4, ANKRD50, CLCN3, NARS2, EIF2B2, TST, PLPPR5, PCSK5, RALA, STAG3, LAMTOR3, GPR108, ROBO2, EIF1, COX6B2, MRPL58, MSTO1, RNF180, SMG6, SELENOI, MT-CO3, CD200, MROH7, DIO3, KLHL12, ACKR1, MYG1, MED16, RPS6KA2, TSLIG1, UTP25, CCDC117, FXYD2, SMPD4, L3MBTL3, JAZF1, SKOR2, CD320, PHF14, SYNPR, ARL15, ACHE, TTR, CGREF1, GATAD1, CACNA1C, CFAP61, SCN7A, ATRNL1, FBXL7, CDKN2AIP, CEP164, NIF3L1, LDAH, TBCEL, ALPL, ATP6AP2, MLLT10, ROPN1L, CASP9, SF3A1, DHH, PRDM15, STARD6, GSTA1, SLC15A2, EIF4EBP3, HPS6, CDIPT, SAR1A, TMEM265, EXOC6B, NOL4, NUS1, ASB6, NDUFB2, LOXL2, CLK1, DYNLT5, CFAP157, TMEM161B, EVI5, PPP1R11, NCOA5, RDX, COL6A1, MYO7A, COL6A3, FAM228B, RRP8, PNMA1, MYCBPAP, SPTLC1, TMEM202, CTC1, SPARC, CD2BP2, NOL12, PRR22, BAIAP2L2, FIZ1, SLC35A2, MTSS2, THAP1, ATL2, RSRC1, NKAIN2, EIF1AX, NSUN6, GTF3C5, CBFB, NKAP, ACTR10, SUOX, EML3, DLEC1, MAN1B1, TMEM11, YJEFN3, CIAO1, TRMT5, FAM89A, VKORC1L1, JAG1, LRRC42, HM13, STX7, TAF11, ARHGAP22, CASP12, DKKL1, RAB11A, MIPOL1

Column: Data_Sheet_1.XLSX-Sheet_2-Unnamed_8
Caption: for cochlear transcriptomes across 27 samples from the above three types of SNHL models (**Supplementary Table 1**)  Click here for additional data file
Genes (206): YIPF7, ASB16, BECN1, MYL2, ACTN2, DHRS7C, GHRL, RETREG3, MB, LRRC39, TNNT1, PGAM2, IDH3G, MYL11, POLR2E, UQCRC1, SAR1B, KCNC4, TCF15, ANKRD23, COL20A1, CCDC40, MYLK2, YIF1B, SYPL2, SGCA, STAC3, PFDN4, LDB3, LY6G6D, BCL7B, PERM1, CACNA1S, PKDCC, OBSCN, DHPS, PPP1R36, HSPB6, ATP5PD, HRAS, PDLIM3, PYGM, CAVIN4, LENG1, LSMEM1, CASQ2, CASQ1, POLR2C, XIRP2, KLHL30, MYOT, FEM1A, DES, KCNG4, JPH2, CACNG1, CENPX, HMCES, NEB, CYB5R2, UBE2B, TNNC2, PLD3, MLF1, TNNI2, ANKRD9, MYOM1, MYL3, PKIG, ITGB1BP2, DNAJC1, ATP5MC1, FAM240B, RSPH10B, TRDN, LMOD2, SMYD1, VCF1, SRL, CHRNE, PHKG1, ASB11, MYH4, MYLK4, MAPKAPK5, STPG1, MYOZ3, ERICH2, TFEB, MYH2, ABHD1, NDUFA1, TBX15, ATP5MF, SBK2, PPP1R14B, APOBEC2, JSRP1, COX6A2, ACADS, RYR1, HSPB7, BCL7C, CDC42EP5, CSNK1G2, COQ8A, NET1, NEK11, MUSTN1, LSM7, IMMT, ENO3, MBD3, SLC2A4, MYOZ1, USP4, DUS4L, NTMT2, STBD1, TRRAP, UNC45B, AK8, RPL3L, CYP27A1, SGF29, JPH1, MYPN, CACNB1, PLA2G12A, CLPB, TPM2, TTN, PELO, TRIM72, TCAP, TRIM54, HSPB3, TMOD4, TADA3, HRC, CKM, RPUSD4, CSRP3, OAZ1, GCHFR, NRAP, MYOM2, TXLNB, PRKAB2, MYBPC2, PQBP1, KY, KLHL41, PKIA, KLHL40, NEXN, RSPH1, NPAS3, TIE1, FITM1, TSKU, PHF23, MCRIP2, ACTN3, RIT1, DNAJB4, TNNT3, NPY, RNF126, ELOF1, HJV, DRG2, ABCA4, KIRREL3, ASB5, TMEM38A, FMO1, HDHD5, KLHL33, MYL1, GPANK1, SLN, SNX22, ACTC1, C1QTNF9, ATP2A1, CMYA5, NDUFA3, PRKCA, SMAGP, NDUFB8, ART1, MYH1, SYNPO2, TMEM182, MYOZ2, ACAA2, THAP4, SCD5, ANKRD1, CKMT2, CAMK2A, CDNF, FHL1, PDE9A, STARD10
